Source: Rummagene, which extracts columns of genes from supplementary tables. Genes are given as human symbols even where the study used another organism, and not in the table's order.

Genes (5): CRK EP300 ATF4 GRIK2 ATM
Column: ncomms14423-s4.xls-Haploinsufficient-Impact_Gene_1
Caption: Supplementary Data 3Output of the significantly altered HAPTRIG-KEGG pathways and impactful genes in the 2009 endometrioid OV cohort. KEGG pathways and corresponding p value scores for HAPTRIG analysis are compared, with the most impactful 5 genes influencing pathway score in the significantly altered direction

Genes (5): CHEK2 CTBP2 HIF1A CREB3 GRIA2
Column: ncomms14423-s4.xls-Haploinsufficient-Impact_Gene_2

Genes (5): EP300 BAX GRIK5 CTBP1 FOXO1
Column: ncomms14423-s4.xls-Haploinsufficient-Impact_Gene_3

Genes (5): STK11 MAML1 FLCN GADD45A TRPV1
Column: ncomms14423-s4.xls-Haploinsufficient-Impact_Gene_4

Genes (5): MFNG CHEK1 ULK2 GALR3 PDGFB
Column: ncomms14423-s4.xls-Haploinsufficient-Impact_Gene_5

Genes (9): EGFR MAVS DGAT1 GNPAT SRC PIGT MYLK RPN2 SDC4
Column: ncomms14423-s4.xls-Triploproficient-Impact_Gene_1

Genes (9): LAMC1 LPIN3 GPAA1 MYC AKT3 HBEGF RPN1 SRC RYR2
Column: ncomms14423-s4.xls-Triploproficient-Impact_Gene_2

Genes (9): SRC EGFR RIGI AKT3 DGKI PIGC SHC1 DPM1 LAMA5
Column: ncomms14423-s4.xls-Triploproficient-Impact_Gene_3

Genes (10): LPIN1 LAMB1 CDS2 RYR1 MYC ALG3 PGAM2 SHC3 BRAF PIGF
Column: ncomms14423-s4.xls-Triploproficient-Impact_Gene_4

Genes (10): DGKI GNAI1 DGKG PIGM MMP9 PDK1 LAMB4 CCND2 ATF2 MOGS
Column: ncomms14423-s4.xls-Triploproficient-Impact_Gene_5

Genes (14): GNPAT ATF4 MAVS MYLK RPN2 EGFR SRC ATM DGAT1 CRK SDC4 GRIK2 PIGT EP300
Column: ncomms14423-s4.xls-Compended-Unnamed_7

Genes (14): CREB3 GPAA1 AKT3 MYC CHEK2 RYR2 LAMC1 CTBP2 HBEGF LPIN3 HIF1A GRIA2 RPN1 SRC
Column: ncomms14423-s4.xls-Compended-Unnamed_8

Genes (14): CTBP1 SHC1 EGFR EP300 GRIK5 RIGI LAMA5 PIGC DGKI SRC DPM1 BAX AKT3 FOXO1
Column: ncomms14423-s4.xls-Compended-Unnamed_9

Genes (15): TRPV1 STK11 ALG3 MYC CDS2 LAMB1 GADD45A PIGF SHC3 MAML1 LPIN1 BRAF RYR1 PGAM2 FLCN
Column: ncomms14423-s4.xls-Compended-Unnamed_10

Genes (15): PDK1 DGKG GALR3 DGKI PIGM GNAI1 CCND2 ATF2 PDGFB MMP9 CHEK1 LAMB4 MFNG MOGS ULK2
Column: ncomms14423-s4.xls-Compended-Unnamed_11

Genes (39): BRCA1 CREB3 SAT1 MSH3 STK11 GRIK2 NUP98 AP1G1 EDC3 ATF4 FYN PRKN ERBB2 COX7C RPA1 CHEK2 MAP1LC3B CPT1B TLR3 EGF TBP STX8 RAB5C ENPP1 STAT3 TBPL1 TRAF6 TRAF1 GSTO1 NCOR1 PLCG2 ADH7 CASP3 CCNB1 NAGS CRK CCR10 EP300 BCR
Column: ncomms14423-s2.xls-Haploinsufficient-Impact_Gene_1
Caption: Supplementary Data 1Output of the significantly altered HAPTRIG-KEGG pathways and impactful genes in the TCGA OV cohort. KEGG pathways and corresponding p value scores for HAPTRIG analysis are compared, with the most impactful 5 genes influencing pathway score in the significantly altered direction

Genes (45): HSPA5 COX10 ENPP3 IRF7 VAMP2 CTBP2 CNOT7 MED1 BRCA2 GRIA2 TAF10 CTSD CREB3 HDAC5 FZR1 RRAGA AXIN2 SMAD3 PDPK1 PLCG2 ADH1A FANCA MKNK2 NCF4 CRK TBPL1 TKTL2 BAX BLNK MAF MLH1 NSF GABARAP EP300 ACTB TLR4 IL21R RIGI PLCD3 GAMT AMPD3 RUNX1 ADH7 STK11 ATF4
Column: ncomms14423-s2.xls-Haploinsufficient-Impact_Gene_2

Genes (48): CNOT8 ADH4 CASP6 ATP6V0A1 CCNA1 MTOR RRAGD COX5A PLCB2 SEC23A STK11 MED14 BRCA1 FOXO1 GOSR1 FANCM VAMP2 UCP1 PLCG2 RBL2 RILP CASP3 LAT ALDOA GABARAPL2 CCNA2 G6PC1 DDX3X GADD45B CCL23 EP300 REST TBP ENPP1 DMD ACTB HIF1A COASY ATF4 PDPK1 SMAD3 MAML1 ADH1A EGF SAT2 BAX GRIK5 TAB2
Column: ncomms14423-s2.xls-Haploinsufficient-Impact_Gene_3

Genes (51): AP4E1 ULK2 GNA11 SHC2 SCD5 SDHB TRAF1 ATG12 FAN1 G6PC3 DLL4 STK11 AXIN2 PBX3 EGF HDAC5 BTK MED16 TLR4 UBE2D3 CPT1B MTOR TLR3 AP2A1 TRAF6 GADD45A FOXO1 BTG1 EGFR EP300 FLCN TRPV1 APC2 CNDP1 DCTN6 TGFB1 TLR9 CCR6 OTC MMP2 ADH6 SYNJ2 ADH4 RAB5A TRADD SGCG VAMP3 TAF1L VNN1 ATF4 ENPP3
Column: ncomms14423-s2.xls-Haploinsufficient-Impact_Gene_4

Genes (53): HIF1A TAF9B IRF7 ADH6 DOT1L TOB2 LAMA2 RAD51 CNDP2 RBX1 AXIN1 PLCB2 STX1B ADH1B TBP RARA PLCD3 NOD2 AMFR NOX3 STAT3 PRPS2 TAB3 TLR3 ADCY9 TRAF1 MED12 MGA CCR1 S1PR4 ILK FOXO3 MIOX WWP2 DLL1 VAV2 EP300 COX7C ULK2 VNN2 BECN1 PIN1 SHC4 CCNA1 ABCC8 TGFB1 HDAC5 IRF3 PSAP CCNB1 PALB2 COX15 RUNX1
Column: ncomms14423-s2.xls-Haploinsufficient-Impact_Gene_5

Genes (46): KMT2C SDHA EGFR SRC CERS2 SHC1 ACTN2 PAK1 RYR2 SDC1 TPM3 NCF2 GNAI1 CPSF1 SHH LAMC1 PLCG1 CR1 ARPC2 PCBP1 OR6P1 GFPT1 MYC TAP1 ADCY2 PEX5 MYLK ATR GSK3B LMNA KCNQ3 CCNE1 EIF3H NFASC ABCG5 E2F1 CDC20 MASP1 PI4KB PIGT RPN1 RYR1 DGAT1 ATF2 HSF1 NOP56
Column: ncomms14423-s2.xls-Triploproficient-Impact_Gene_1

Genes (53): BUD31 ADCY2 MYLK UAP1 MYLK2 TRPV6 POP1 ADA CCNE1 DDIT3 LTBP1 PEX19 CD8A LAMA5 PLCB1 PLCG1 ADCY5 E2F1 CDK6 LYN AKT3 SHC1 BRAF CR1 LRP6 GNAI1 RYR2 GPAA1 ACTN2 MYC NCK2 NCBP2 OR6Y1 RYR1 WASL SRC RAB1A NLGN1 DGKG ASH1L HCK CD44 ATF2 EGFR TAP1 GSK3B TPM3 SDHA RPN2 ATP4A CAV2 FZD1 LRP1
Column: ncomms14423-s2.xls-Triploproficient-Impact_Gene_2

Genes (62): ADCY2 CD1B FZD1 PLCB4 E2F1 GNPAT RYR2 GSK3B KNG1 S1PR1 TRIB3 LPIN1 ABCB8 SHH DAB2 AKT3 EPHA3 LAMC2 PLCB1 TIGIT DVL3 SHC1 CCNE1 PRPF3 TPM4 MYLK KLRD1 GDF6 SMG1 PLCG1 BOC GNAI1 WASL FGF12 NPL AGPS PAK1 NTRK1 PIGM TGFB2 ALG3 GPR37 ATF2 SRC SDHA KCNJ9 TPM3 OR6K2 KMT2E EGFR RYR1 EIF3E ARPC2 TLR5 ARPC5 BRAF RFX5 MYC LYN MGLL ACTN2 NMD3
Column: ncomms14423-s2.xls-Triploproficient-Impact_Gene_3

Genes (71): PKP2 FGFR1 CDC20 MEF2D NCK1 PRDX1 PLCG1 LAMA5 CHIT1 AGTR1 GHR CPSF3 TNNT2 AKT3 ABCD3 GSK3B MMP9 GHSR JUN FLOT1 PLCZ1 TEAD4 ADCY5 DGKG ZAP70 ARPC2 CCND2 RAB7A PLCB4 CD1D MBL2 CDC5L SRC GFPT1 RBL1 VDAC2 MAVS FZD1 DGKZ CLPB WASL CLK1 KLRB1 ATF2 E2F1 OR6N1 PIGX TGFB2 DPM1 AP2M1 NTF3 PLCB1 PLOD2 PAK1 AURKA MYLK2 ADCY2 SUMO2 MYH7B POP7 CEBPA LPIN3 SDC4 CD8A TRPV4 SHC1 RYR2 MYC GNAI1 EGFR WNT3A
Column: ncomms14423-s2.xls-Triploproficient-Impact_Gene_4

Genes (73): PDGFA WNT3A NMD3 PDK1 MGLL KCNJ3 KRIT1 ITPR2 SOCS3 COX5B KMT2B AKT3 TRPC1 ARPC5 PLCB4 IL10 E2F1 CAV2 PLCG1 SNAI1 ARPC3 CPSF6 MYH15 ACTN4 PLCL1 CDK6 TAP2 WASL XRN1 OR6N2 SDC4 TNNC2 ID2 CRTC2 CDK5 DVL3 JUN TPM4 ADCY2 PLCB1 PIGF LCK IGF1R PEX5L CD1A LAMA5 CR1 EGFR DDIT3 FGF23 ABCG8 ACTN2 ATF2 TF ELMO2 ICAM1 PLCZ1 PUF60 MYLK ALG8 PAK1 KCNJ9 BRAF CD47 SHC1 HDAC1 SMO TGFB2 MYLK2 NANP ATP5F1E LPIN3 FZD1
Column: ncomms14423-s2.xls-Triploproficient-Impact_Gene_5

Genes (15): CDH1 NPM1 HBD RPA1 VTN NF1 ESR1 ACO2 YWHAE NOTCH1 SMS TP53 KIFC3 FBXO6 XBP1
Column: ncomms14423-s5.xls-Haploinsufficient-Impact_Gene_1
Caption: Supplementary Data 4Output of the MsigDB Hallmark pathways as tested by HAPTRIG. Hallmark pathways and corresponding p value scores for HAPTRIG analysis are compared, with the most impactful 5 genes influencing pathway score in the significantly altered direction. The TCGA OV cohort was used

Genes (18): SAMM50 RPS6KA2 RPS6KA3 FBXW7 MEF2C ANXA5 RASA1 EZR NOTCH1 HSPA5 ADH5 ATP6V0A1 TP53 SMS TUBG1 DLL1 VCAN POLR2A
Column: ncomms14423-s5.xls-Haploinsufficient-Impact_Gene_2

Genes (18): HSD17B4 HDAC5 APOE MYH9 YWHAH FUS SGK1 RPL18 RBX1 TAF10 BRCA1 LPL EPB42 MAF RASA1 TALDO1 CLU KRT15
Column: ncomms14423-s5.xls-Haploinsufficient-Impact_Gene_3

Genes (19): POLR2C APC GSR KRT19 EXOSC2 MYH10 MAP2K3 HSP90AA1 PTCH1 RB1 POSTN MYH9 SREBF2 RARA CHEK2 CDH1 SAP30 UQCR11 CSNK1E
Column: ncomms14423-s5.xls-Haploinsufficient-Impact_Gene_4

Genes (19): BMPR1B SAT1 GABARAPL2 STC1 ACAA2 CELSR1 SNCA ADH4 AXIN1 MYH9 ACO2 TUBG1 FBXW11 CDK1 UBC ARL3 ASS1 EEF2 RPA3
Column: ncomms14423-s5.xls-Haploinsufficient-Impact_Gene_5

Genes (11): SRC MYC PEX5 SDHA COPS5 PKLR TRIB1 EGFR CDK2 TNFSF10 PRDX1
Column: ncomms14423-s5.xls-Triploproficient-Impact_Gene_1

Genes (21): PRDX2 ATP6V1B1 ENO2 CACNA1A TNFSF10 LMNA PEX11B AP2M1 ZNF639 CYC1 SOCS3 COPS5 NOP56 GAPDH BCL6 GSK3B PAXIP1 EZH2 MYC LRP1 PAX4
Column: ncomms14423-s5.xls-Triploproficient-Impact_Gene_2

Genes (21): SLC2A2 AP2M1 CDKN1A ATP2B4 AHCY PRDX1 LYN NOP2 CUL1 NDUFA9 FASLG EXT1 ZFP36 BPGM GNB4 GAPDH RAD21 PRDX6 PSMB2 DGAT1 CDK2
Column: ncomms14423-s5.xls-Triploproficient-Impact_Gene_3

Genes (20): ATP5F1B COPB2 SST FASLG CDK2 GSK3B GABARAPL1 ETV5 ABCC5 TPI1 ATXN1 UCHL5 CDK4 POLR2H LYN CUL1 JUN GLRX2 GPI CD40
Column: ncomms14423-s5.xls-Triploproficient-Impact_Gene_4

Genes (21): PLA2G4A CCND2 CPT1A ST6GAL1 RASA2 PCSK2 UGP2 PA2G4 CDKN1B TCEA1 TFRC SELL PIM1 STX16 FOSL2 CTSZ TXNRD1 S100A4 HDGF CDC20 SCP2
Column: ncomms14423-s5.xls-Triploproficient-Impact_Gene_5

Genes (257): TNFSF15 PHOX2A FURIN LDHA PRMT1 GHRHR NRCAM DICER1 DNAH8 PER1 SATB1 CCN4 CAMK4 NPM1 ELK4 XPNPEP3 NFKB1 MDK NSF HSPA5 EZH2 CAPZA2 PCSK1 SCNN1B ATP11B FUT7 F10 PAX4 MECOM EPAS1 TEAD1 XBP1 RPS6KA2 TCF4 BECN1 AMPD1 CRABP1 REST RPN2 CBX2 COX4I1 MED22 DLL1 IGHMBP2 PRDX6 RPL21 PBX3 CIT ENTPD1 SOX15 ACVR1 SNRPG SYT7 CTSD CDKN2C GFM1 ATP5F1A PIGH PFN1 FOXC2 ITIH1 CYP7A1 ATR BMP7 TPCN2 SPINT1 GAP43 FKBP10 ROCK1 NGFR AP2A2 HGS NFATC3 ZFP42 CDK13 HIRA DHFR PSPH TRO GUCA1B LMNB1 GFPT1 METAP1D UGT2A1 KIF20B MCC ERCC3 TNFSF10 SIM1 TP53BP1 AFF3 GABRA4 TUBB4A SLC6A5 CA7 WARS1 PLCG2 DLL4 PA2G4 SYT1 SHOX BSND SEC23A ATP2B2 PGD FMO5 CTR9 PINX1 TRPC3 RYR2 LRP8 SF3B4 TRAF6 DNPH1 CBFB KLRD1 ZMIZ2 TP53BP2 SLC1A3 DNMT3B CADPS CTNNB1 ADD1 POLB GPR37 BACH1 EGFR ITGA8 MBD6 TP53 HBP1 MPI TPI1 KIFC3 AHCY PTCH1 APOE TFEB MELTF HTR1B TCL1B NFASC CYP4F8 DCTN1 SNRPF FPGS MCM2 CDIPT CLU HIGD1A CCNC MAPKAPK5 GRIN1 ACADM SPTBN1 MTFR1 GHR SLIT1 RRP1 ATF4 LOXL1 HTR7 GLG1 LHX1 ANP32B ATP6V1B2 ATP6V0A1 USP16 TMOD1 SCARB1 LMNA FRRS1 KIF1B EPB41L5 ADORA2B EZR ACO2 HMGCL NF1 CPT2 JARID2 ATP2B1 ACVR2A FASLG LRP1 NSUN2 ARHGEF17 PTPN2 PPP1R13L NODAL ATP2A2 MUC3A AKT2 GART LTBP1 SLC6A8 SLX4 GATA2 SPRY3 RAE1 NUDT21 AFM PTHLH MARK3 CDKN1B CDC16 C1QL1 CAMK2A SGO1 WNT6 NTRK3 CARTPT COX7C PGM3 LHCGR DNM2 SLC20A2 FKBP5 CDH1 FABP3 HOXD10 HSP90AB1 SRC EIF2B3 ARHGAP1 SHH KLHL2 BABAM2 CHEK1 MMP7 DLX4 UBE2B NXN KMT2C DHX38 PTEN PAX7 BCR AP3M2 NOAZFP PIK3C2B BUB3 DDB2 PDPN RTCA KAT6A CAPN1 NFYA IL1RN WEE1 LMNB2 RAB5C SCN4A ECT2 SNRPN AQP8 FBXW7
Column: ncomms14423-s6.xls-mouseHIorthologenes-ABCA4
Caption: Supplementary Data 5Packet of tables as examples to be used with supplied HAPTRIG code (Supplemental Software 1). Note that OV gistic data is cut to first 100 patients to allow for journal data limit requirements

Genes (39): ULK2 IFNA10 PIK3R4 ATG13 IFNA5 ATG14 ATG5 IFNA6 IFNA2 IFNA14 ATG16L2 MAP1LC3B IFNA7 PIK3C3 IFNA1 PRKAA2 ULK3 ATG4A GABARAPL2 IFNA4 PRKAA1 IFNA21 GABARAP ATG3 ATG12 IFNG IFNA17 IFNA13 ATG7 ULK1 ATG16L1 GABARAPL1 BECN1 IFNA16 ATG4D ATG4C IFNA8 ATG4B INS
Column: ncomms14423-s6.xls-keggGenesA-ATG10

Genes (23): ERBB2 EDC3 NCOR1 TBP BCR CPT1B CNDP1 GRIK2 CCNB1 MAP1LC3B RRAGD ACTB ADH1A ATF4 CRK CHEK2 BRCA1 PRKN CREB3 TBPL1 EGF EP300 CTSD
Column: ncomms14423-s3.xls-Haploinsufficient-Impact_Gene_1
Caption: Supplementary Data 2Output of the significantly altered HAPTRIG-KEGG pathways and impactful genes in the 2009 serous OV cohort. KEGG pathways and corresponding p value scores for HAPTRIG analysis are compared, with the most impactful 5 genes influencing pathway score in the significantly altered direction

Genes (27): MTOR UCP1 CREB3 GABARAP AP1G1 CRK BRCA1 EP300 HSPA5 CCNA2 FOXO1 RRAGA FANCA AXIN2 ATM HIF1A CASP3 CNOT7 MED1 CTBP2 PLCG2 ADH1A ATF4 TBPL1 GRIA2 CNDP2 ADH1B
Column: ncomms14423-s3.xls-Haploinsufficient-Impact_Gene_2

Genes (28): HIF1A ADH1B CASP3 FANCM MAML1 ACTB REST EP300 TOB2 TBPL1 GRIK5 ADH4 PSAP BAX SAT1 RBL2 STK11 GABARAPL2 FOXO1 SOS1 MAF ATF4 UBE2D3 PDPK1 FYN TBP EGF SMAD3
Column: ncomms14423-s3.xls-Haploinsufficient-Impact_Gene_3

Genes (31): RBX1 SCD5 CPT1B CTBP1 SEC23A RUNX1 EGFR ADH4 MKNK2 FOXO1 TLR3 TRADD CCNA1 FOXO3 FZR1 GGA1 ADH6 SAT2 AP2A1 BTG1 ATG12 PBX3 FANCG MED16 TRPV1 TRAF1 STK11 GADD45A TBP LAMA2 TRAF6
Column: ncomms14423-s3.xls-Haploinsufficient-Impact_Gene_4

Genes (31): TBPL1 UBE2L3 DLL1 ATP6V0A1 FBXO6 SMAD2 TRAF1 STK11 IRF7 PDGFB CCNA1 ADH7 GAMT FABP7 COX7C FOXO3 PALB2 MCHR1 SGCG SHC1 ADH6 BECN1 PLCG2 FOXO1 LSM6 EGF GADD45G AXIN1 G6PC1 ULK2 BIRC3
Column: ncomms14423-s3.xls-Haploinsufficient-Impact_Gene_5

Genes (39): COX17 MYC MYLK CCNE1 PIGT DGKG RPN1 KLRB1 PLCG1 ATF2 GNAI1 ADCY2 E2F1 KCNQ3 DGAT1 ATR PEX5 SRC HSF1 PCBP1 MASP1 SHC1 ACTN2 SDHA ABCG5 LAMC1 CPSF1 ASH1L GSK3B RYR1 CDC20 PLCZ1 ARC NOP56 LMNA TAP1 EIF3H NLGN1 CR1
Column: ncomms14423-s3.xls-Triploproficient-Impact_Gene_1

Genes (49): SHC1 SRC CD44 AKT3 NTF3 ADCY5 ATF2 DGKG PUF60 SDHA TAP1 RYR2 PLCB4 EGFR FGF12 VWF PEX5L KMT2C NCBP2 GSK3B PI4KB ADCY2 CAV2 POP1 PCCB PAK1 LYN NFASC NCF2 MYC FZD1 RYR1 PLCG1 ACTN2 SDC1 PLCB1 KNG1 RAB1A MYLK ADA RPN2 GPAA1 HCK E2F1 CCND2 LRP6 CD9 LTBP1 GNAI1
Column: ncomms14423-s3.xls-Triploproficient-Impact_Gene_2

Genes (59): EPHA3 NTF3 HIBCH ADCY5 PLCG1 PLCZ1 TRIB3 DVL3 CLK1 MAVS PLCB4 SDHA ABCG8 ATP5F1E TGFB2 ATF2 MYLK2 CDC20 AKT3 ADCY2 ATR LAMA5 AGPS PLCB1 PDE3A RASA2 PLOD2 CSTF1 RBL1 MYC LPIN3 NMD3 ELMO2 CREB5 EGFR DGKG ACTN2 PIGM FZD1 BUD31 CD8A RYR2 DGKZ TPM3 KLRD1 SRC GHR MYLK GNAI1 EIF3E PAK1 GSK3B CDK6 ALG3 BRAF SHH CR1 FGF23 NTRK1
Column: ncomms14423-s3.xls-Triploproficient-Impact_Gene_3

Genes (67): PKP2 XRN1 FGF12 PRUNE1 HCK HCLS1 DLG1 LRP1 NLRC4 PIGX DGKG JUN MYC PAK1 SDC4 NCBP2 AURKA TRA2B BRAF WNT3A CEBPA E2F1 MYLK TAP2 TGFB2 FZD1 C1R GDF6 KMT2E CREB1 KRIT1 ATP4A PRDX1 GNAI1 EGFR AKT3 TPM3 ADCY3 SRC CDK6 TIGIT GNPAT MGLL CCNE1 PLCB4 LAMA5 ALG8 GYS2 LRP2 TRPV6 PDE3A CAV2 FGF6 MCEE ADCY5 TEAD4 GHSR CPSF3 RYR2 CD1A FGFR1 MYLK2 GPR37 ADCY2 PLCB1 SHC1 GFPT1
Column: ncomms14423-s3.xls-Triploproficient-Impact_Gene_4

Genes (67): PLCG1 ATF2 ADCY2 TPM3 SCP2 ACTN2 SMG5 MMP9 ID2 LPIN1 RFX5 KCNJ9 CR1 ADCY5 BOC PAK1 RAB7A ADCY3 EPHB3 BIRC7 STRAP DPM1 CCND1 SOS1 ATP5F1E ITPR2 GYS2 AKT3 PIGF NCK1 KMT2B TNNC2 CD1B FZD1 FGF23 ACTN4 TNNT2 TLR5 PDK1 CLPB SHC1 WNT5B COX5B MYLK2 SDC4 POP7 CDC20 ITCH DVL3 PLCB4 CCND2 SKIL ITK ABCB8 PGAM2 CDS2 SNAI1 RASA2 LAMC2 C1S E2F3 BRAF CDK6 PLCB1 ARPC5 NCBP2 PLCL1
Column: ncomms14423-s3.xls-Triploproficient-Impact_Gene_5

Paper: PMC5316854
